Gene lists read by software from the paper's tables and supplementary files (Rummagene). Names were converted to human gene symbols, whatever the organism studied; row order is not kept.

Genes (9): CCL27, KRT17, MMP1, MMP10, MMP3, MMP9, PI3, SERPINB4, TUBB3
Column: 1471-2407-13-58.nxml--QPCR_validation_experiment
Caption: the Netherlands were designed for nine genes of interest and four reference genes (Table **6**)  QPCR primersGenes of interestCCL27K17MMP1MMP3MMP9MMP10PI3SERPINB4TUBB3Reference genesARPC2BAT3RPS29ZNF410

Genes (13): ARPC2, BAG6, CCL27, KRT17, MMP1, MMP10, MMP3, MMP9, PI3, RPS29, SERPINB4, TUBB3, ZNF410
Column: 1471-2407-13-58.nxml--Gene

Genes (1961): A2M, AACS, AADACL2, AAMDC, ABCG1, ABHD12B, ABHD17C, ABHD6, ABI1, ABI3BP, ABLIM2, ABR, ACAA1, ACAD9, ACAT1, ACCS, ACER1, ACLY, ACOT11, ACOT7, ACOT9, ACP5, ACP7, ACSBG1, ACSL1, ACSL4, ACSS1, ACSS2, ACTA2, ACTB, ACTG1, ACTN1, ACTR1B, ACVR1B, ACVR2A, ACY1, ACYP1, ADAM19, ADAM23, ADAMTS1, ADAMTSL2, ADAMTSL4, ADAP2, ADD3, ADGRF5, ADGRL2, ADH1A, ADM, ADTRP, AEBP1, AEN, AGR3, AGTRAP, AHCY, AHNAK, AHNAK2, AIF1, AIF1L, AIM2, AK3, AKIRIN1, AKIRIN2, AKR1A1, AKR1B1, AKR1B10, ALCAM, ALDH16A1, ALDH1A3, ALDH2, ALDH3A2, ALDOA, ALDOC, ALOX12, ALOX5AP, ALOXE3, ALPL, ALYREF, AMD1, ANAPC16, ANG, ANGPT2, ANGPTL2, ANGPTL4, ANKRD12, ANKRD29, ANKRD35, ANKRD46, ANKRD50, ANO1, ANTXR1, ANTXR2, ANXA1, ANXA2, ANXA3, ANXA5, ANXA8L1, AP2S1, APCDD1, APLNR, APOD, APOE, APPL2, AQP5, AQP9, AR, ARAP3, ARB2A, ARF4, ARFIP1, ARG2, ARHGAP21, ARHGDIA, ARHGDIB, ARHGEF12, ARHGEF19, ARHGEF2, ARHGEF5, ARL1, ARL14, ARL4A, ARPC3, ASAP2, ASAP3, ASF1A, ASGR1, ASMTL, ASS1, ATG14, ATL1, ATL3, ATOSA, ATOX1, ATP12A, ATP1A1, ATP1B1, ATP1B3, ATP23, ATP2A2, ATP2B4, ATP6AP1, ATP6V0D1, ATP6V0E1, ATP6V0E2, ATP6V1E2, ATRAID, ATXN2, AUNIP, AURKA, AUTS2, AXIN2, AZGP1, AZIN1, BAIAP2L2, BAK1, BAMBI, BASP1, BAZ2B, BBOX1, BBS2, BCL11A, BCL11B, BCL2, BCL2L1, BCL2L2, BCL6, BCL7C, BCLAF1, BEX3, BICDL1, BICRAL, BIN1, BIRC6, BLCAP, BLMH, BLNK, BLOC1S1, BMP1, BMP2, BMP2K, BMP4, BMP7, BNC1, BNIP3, BNIPL, BOC, BOLA2, BOLA3, BPNT2, BRD3, BSPRY, BTBD16, BTC, BUB1, C12orf56, C12orf57, C1QA, C1QB, C1QBP, C1QC, C1QTNF5, C1QTNF6, C1S, C1orf162, C1orf198, C1orf21, C1orf54, C2CD2, C3orf52, C5, C5orf15, C5orf46, C9orf152, CA12, CABLES1, CACNA1H, CADM1, CALB2, CALCOCO1, CALCRL, CALD1, CALHM6, CALML3, CALR, CALU, CAMK2N1, CAMLG, CAMSAP3, CANX, CAP1, CAP2, CAPN2, CAPN3, CAPNS1, CAPNS2, CARD10, CARHSP1, CASK, CASP4, CAST, CASZ1, CAT, CAVIN3, CBR4, CBX2, CBX7, CCDC102A, CCDC3, CCDC85A, CCDC92, CCL19, CCL21, CCL27, CCL5, CCL8, CCM2, CCNA2, CCNB1, CCNB1IP1, CCNB2, CCND1, CCND2, CCR7, CCT7, CD14, CD151, CD163, CD2, CD207, CD24, CD247, CD36, CD48, CD55, CD59, CD68, CD74, CD86, CD8A, CD93, CDA, CDC20, CDC25B, CDC42, CDC42EP5, CDCA5, CDCA7L, CDH11, CDH3, CDH5, CDHR1, CDK19, CDK5R1, CDKN2C, CDKN3, CDV3, CEACAM1, CEACAM5, CEBPA, CEBPD, CEBPG, CEMIP, CEMIP2, CENPB, CEP55, CERS3, CERS5, CERS6, CES4A, CFAP144, CFAP251, CFB, CFD, CFL1, CGN, CGNL1, CH25H, CHD8, CHD9, CHI3L2, CHLSN, CHMP1B, CHMP4A, CHN1, CHPT1, CIAO2A, CIART, CIB1, CIDEA, CILP, CIRBP, CITED2, CITED4, CKAP2L, CKAP4, CKB, CKMT1A, CKMT1B, CKS2, CLASP1, CLCA2, CLCA4, CLDN1, CLDN17, CLDN23, CLDN7, CLDN8, CLDND1, CLEC3B, CLIP2, CLYBL, CMKLR2, CMTM7, CMYA5, CNDP2, CNFN, CNIH1, CNN2, CNN3, CNNM3, CNOT10, CNTNAP2, COA5, COBL, COL11A1, COL12A1, COL15A1, COL1A1, COL1A2, COL21A1, COL3A1, COL4A1, COL4A2, COL4A5, COL5A1, COL5A2, COL6A1, COL6A2, COL6A3, COMMD3, COP1, COPB2, COQ8A, COX5A, CPA3, CPE, CPEB3, CPNE3, CPXM1, CRACDL, CRBN, CRCT1, CREB3L2, CREBRF, CRELD2, CRIP1, CRIP2, CRISPLD2, CRY2, CRYAB, CSNK1D, CSNK2A2, CSRP2, CST3, CST6, CSTA, CSTB, CTDSP1, CTDSP2, CTDSPL, CTHRC1, CTLA4, CTNNBIP1, CTPS1, CTSB, CTSC, CTSF, CTSL, CTSZ, CUTA, CXADR, CXCL10, CXCL11, CXCL12, CXCL13, CXCL14, CXCL16, CXCL9, CXCR4, CYB561A3, CYB5A, CYB5R1, CYB5R4, CYBA, CYBB, CYBRD1, CYCS, CYFIP2, CYP27B1, CYP2J2, CYP39A1, CYP3A5, CYP4B1, CYP4F11, CYP4F12, CYSRT1, DAAM1, DAB2, DACT2, DAG1, DAPL1, DBN1, DBP, DCAF8, DCT, DCTN3, DCUN1D3, DCUN1D5, DDAH1, DDB2, DDIT4, DDR1, DDX17, DDX21, DDX39A, DDX42, DDX46, DDX59, DEF8, DEFB103B, DEGS1, DENND1A, DENND2B, DESI1, DGAT2, DGCR6L, DGKQ, DHCR24, DHRS7, DHRS7B, DHRS9, DIO2, DIPK2A, DIS3L, DLG2, DLGAP5, DLX1, DLX3, DMKN, DMTN, DNAJA1, DNAJA4, DNAJB11, DNAJB2, DNAJC8, DNAL4, DNM1L, DOCK11, DOCK2, DOK4, DORIP1, DPH3, DPP6, DSC1, DSC2, DSG3, DST, DSTYK, DTYMK, DUOXA1, DUSP14, DUSP4, DUSP6, DYNLL2, DYNLRB2, DYNLT1, DYNLT3, DYRK1A, DYRK3, E2F3, EAPP, EBNA1BP2, ECHDC3, ECM1, EDNRA, EEF1AKMT3, EEF1B2, EEF1D, EEF1G, EFEMP1, EFHC2, EFNA1, EFNA4, EFNB3, EFS, EGFLAM, EGFR, EHD4, EHF, EIF1, EIF2A, EIF2AK2, EIF2B2, EIF3F, EIF3L, EIF4A1, EIF4A2, EIF4B, EIF4E2, EIF4H, EIF5, ELF1, ELF3, ELL2, ELL3, ELMOD1, EMILIN2, EML2, EMP1, ENG, ENO1, EPAS1, EPB41L3, EPHA2, EPHB1, EPHB3, EPHB6, EPHX2, EPN1, EPN2, EPS15, EPSTI1, ERBB3, ERCC5, ERMP1, ERRFI1, ETFRF1, ETS1, EVA1A, EVPL, EXOSC3, EXOSC7, EXPH5, EZR, FABP7, FADS1, FAHD2B, FAM107B, FAM110A, FAM117B, FAM120A, FAM131A, FAM167A, FAM174A, FAM181B, FAM234B, FAM43A, FAM8A1, FAP, FBL, FBLIM1, FBLN1, FBN2, FBXL16, FBXO21, FBXO27, FBXO31, FBXO32, FBXO6, FBXO8, FBXW4, FBXW7, FCER1A, FCER1G, FCGBP, FCGR2A, FCMR, FCN3, FEM1A, FEZ1, FGD3, FGFBP1, FGFR3, FGGY, FGL2, FHIP1B, FHL1, FHL2, FHOD1, FIS1, FKBP11, FKBP1A, FLG2, FLOT1, FLOT2, FMNL2, FMOD, FNBP1, FNBP1L, FNDC1, FOLR3, FOXC1, FOXJ2, FOXN2, FOXO1, FOXO3, FOXO4, FOXQ1, FPR1, FPR3, FRAT2, FRMD4A, FRMD8, FSCN1, FST, FSTL1, FSTL3, FTL, FUCA2, FUT2, FUT3, FXYD5, FYB1, G6PD, GADD45A, GAL3ST4, GALK2, GALT, GAMT, GAPDH, GART, GAS1, GAS6, GAS7, GASK1B, GATA3, GATM, GBP1, GBP4, GBP5, GBP6, GCHFR, GCLM, GDPD2, GDPD3, GEMIN4, GFOD1, GGCT, GGH, GGNBP2, GGT6, GHR, GID8, GIMAP4, GJB2, GJB3, GJB4, GJB6, GLDN, GLIPR1, GLS2, GLUD1, GMFG, GNA11, GNA15, GNAI1, GNAI2, GNLY, GOLGA4, GOLGA7, GOLIM4, GOLPH3L, GOT1, GOT2, GP1BB, GPC1, GPC2, GPD1L, GPNMB, GPR15LG, GPR183, GPR68, GPRASP2, GPRIN2, GPT, GPT2, GPX2, GPX3, GRAMD2B, GRAMD4, GRHL2, GRN, GRPEL2, GSDMD, GSDME, GSE1, GSTA3, GSTA4, GSTO1, GSTO2, GSTP1, GSTT1, GTF2F2, GTPBP4, GUCY1A1, GZMA, GZMB, H1-2, H2AC19, H2AC20, H2AC6, H2AX, H2AZ1, H2BC12, H3-3B, H4C3, HACD1, HACL1, HADH, HAPLN3, HAS3, HAUS4, HBA1, HCFC1R1, HCLS1, HCST, HDAC1, HDAC11, HEBP1, HEG1, HELZ2, HENMT1, HERC6, HES5, HIF1A, HIGD1A, HIPK2, HIRIP3, HK2, HLA-DMA, HLA-DPA1, HLA-DQB2, HLA-DRA, HLA-E, HLF, HM13, HMGCS2, HMOX1, HNMT, HNRNPA0, HNRNPDL, HNRNPH3, HOMER3, HOPX, HOXA5, HOXA9, HOXB2, HPCAL1, HS3ST3A1, HS3ST6, HSD11B1, HSD17B8, HSP90B1, HSPA1A, HSPA1B, HSPA2, HSPA4L, HSPA8, HSPB1, HSPB3, HSPD1, HSPH1, HTRA1, HYAL4, ICOS, ID1, ID2, ID4, IDH2, IDO1, IER3, IFI16, IFI27, IFI30, IFI35, IFI44, IFI44L, IFIH1, IFIT1, IFIT2, IFIT3, IFITM1, IFITM2, IFITM3, IFNAR2, IFRD2, IFT74, IGBP1, IGF2BP2, IGFBP2, IGFBP4, IGFBP6, IGFBP7, IGFL1, IGSF6, IL11RA, IL13RA1, IL1A, IL1B, IL20RA, IL20RB, IL22RA1, IL24, IL34, IL36G, IL37, IL4R, IL7, IMPDH1, IMPDH2, INA, INAVA, ING4, INKA1, INPP4B, INPP5A, IQGAP3, IRAK1, IRF1, IRF7, IRF8, IRF9, IRS2, IRX3, IRX5, ISG15, ISG20, ISL1, ISM1, ISOC1, ITGA3, ITGA5, ITGB1, ITM2A, ITPR3, IVL, JADE1, JAG2, JAML, JMY, KANK4, KAT2A, KAT6A, KAT8, KCNJ2, KCNK1, KCNK12, KCNK7, KCNMB4, KCTD17, KCTD20, KDELR2, KDELR3, KDM2B, KDM3A, KDM3B, KDM5A, KDM5B, KDSR, KIAA1328, KIF1B, KIF20A, KIF21A, KIF2A, KIF5B, KIFC2, KIT, KLF11, KLF13, KLF4, KLF5, KLHDC2, KLHL28, KLHL29, KLHL5, KLK1, KLK10, KLK12, KLK13, KLK3, KLK8, KLK9, KMT2E, KPNA2, KRABD3, KREMEN1, KRT14, KRT15, KRT16, KRT17, KRT18, KRT2, KRT24, KRT31, KRT34, KRT6B, KRT6C, KRT73, KRT75, KRT77, KRT9, KY, KYNU, LACTB2, LAD1, LAMA3, LAMA4, LAMA5, LAMB1, LAMB2, LAMB3, LAMB4, LAMC2, LAMC3, LAMP2, LAMP5, LAMTOR4, LANCL1, LAP3, LAPTM5, LARP1B, LCE1B, LCE1C, LCE2B, LCE2D, LCE3A, LCE3C, LCE3D, LCE3E, LCE5A, LCN2, LCP2, LDAF1, LDB2, LDHA, LDHB, LDLR, LDOC1, LFNG, LGALS1, LGALS3, LGMN, LGR4, LGTN, LHFPL2, LIAT1, LILRB3, LIMA1, LIMK1, LIN7B, LIPA, LIPG, LMBRD1, LMNA, LMNB2, LMTK3, LONRF1, LRIG1, LRIG3, LRP4, LRP8, LRRC20, LRRC37B, LRRC8D, LRRFIP2, LSM14A, LTA4H, LUC7L3, LUM, LXN, LY6D, LY6E, LY6G6C, LY96, LYAR, LYN, LYNX1, LYPD6B, LYPLA1, LYZ, LZTFL1, MACF1, MACROD1, MAD2L1, MALL, MAMDC2, MAOA, MAP1B, MAP3K1, MAP3K6, MAP7D1, MAPK6, MAPRE2, MAPRE3, MARCKSL1, MASP1, MATN2, MBIP, MBNL1, MBP, MCEE, MCL1, MCUB, MDK, MDP1, ME1, MEF2D, MELK, METTL25B, MFSD2A, MFSD6, MGME1, MGST1, MGST2, MICAL2, MICALL1, MID1, MIDEAS, MIF, MIF4GD, MIMS2, MINDY3, MIPEP, MIS18BP1, MITF, MKLN1, MKRN1, MLANA, MLLT10, MLLT11, MMP1, MMP10, MMP11, MMP12, MMP25, MMP3, MMP7, MMP9, MN1, MNDA, MOAP1, MOCOS, MOSPD2, MOV10, MPC1, MPHOSPH6, MPND, MPPE1, MPZL1, MPZL2, MRPL17, MRPL23, MRPL32, MRPL36, MRPL45, MRPS17, MRPS6, MS4A6A, MSANTD3, MSMB, MSMO1, MSN, MSRB2, MST1, MT1G, MT1X, MT2A, MT4, MTCH1, MTCP1, MTFP1, MTHFD1L, MTMR11, MTURN, MUC1, MUC15, MVP, MX1, MXD4, MXRA5, MYB, MYCBP2, MYD88, MYH14, MYH9, MYLIP, MYLK, MYO1B, MYO5A, MYOM2, N4BP2L1, N4BP2L2, NAB1, NABP1, NAMPT, NANS, NCAPG, NCLN, NCOA1, NCOA3, NCOA7, NDFIP2, NDRG1, NDRG2, NDUFA11, NDUFB10, NEBL, NECTIN4, NEIL2, NELL2, NES, NETO2, NFE2L2, NFIB, NFIL3, NFIX, NFKBIA, NGEF, NHERF1, NHSL3, NIBAN1, NIBAN2, NIN, NINJ1, NIPAL1, NIPBL, NISCH, NKD2, NLGN4X, NLRX1, NMB, NME1, NME3, NME4, NMI, NMNAT3, NMT2, NMU, NNMT, NOA1, NOCT, NOP10, NOP2, NOP53, NOP56, NOTCH1, NOX4, NPAS1, NPY1R, NQO1, NRAS, NRBF2, NRDC, NREP, NRG1, NRIP1, NSFL1C, NSG1, NT5C2, NT5C3A, NT5DC1, NT5E, NUAK1, NUCKS1, NUDT2, NUP50, NUPR1, NXN, OAF, OARD1, OAS1, OASL, OCA2, OCIAD2, ODC1, OGT, OLFML2B, OPTN, ORAI1, ORMDL1, OSBP, OSBPL2, OSBPL5, OSBPL8, OSTC, OXR1, P4HA2, P4HB, PALLD, PALM, PAM, PAMR1, PANX1, PAPPA, PAQR7, PARD6G, PARK7, PARP12, PARP14, PARP9, PBX3, PCDH7, PCED1B, PCF11, PCLAF, PCMT1, PCMTD2, PCNP, PCNX1, PCOLCE, PDCD6IP, PDGFRB, PDK3, PDK4, PDLIM7, PDP1, PDPN, PDSS1, PDZD2, PECAM1, PER2, PEX5, PFDN5, PFKFB2, PFKFB4, PFKP, PFN1, PFN2, PGAM1, PGAP1, PGAP2, PGAP3, PGD, PGM2, PGRMC2, PHACTR2, PHGDH, PHIP, PHLDA1, PHLDA2, PHYH, PHYHD1, PI15, PI3, PIGC, PIGV, PIK3C2G, PIK3IP1, PIK3R1, PIP4P2, PITPNC1, PITPNM1, PITX1, PJA2, PKD1, PKIA, PKM, PKP1, PLA2G4F, PLA2G7, PLAAT4, PLAC9, PLAU, PLAUR, PLBD1, PLCG2, PLEK, PLEKHA1, PLEKHA5, PLEKHN1, PLLP, PLOD1, PLOD2, PLPP2, PLSCR1, PLTP, PLVAP, PMEL, PMEPA1, PNLIPRP3, PNPLA1, PNPLA7, POGK, POLDIP3, POLE4, POLR1D, POLR3GL, PON3, POP5, POU2F3, PPARD, PPFIA3, PPIB, PPIC, PPL, PPOX, PPP1R13B, PPP1R13L, PPP1R14C, PPP1R16A, PPP1R18, PPP4R1, PRAG1, PRDX3, PRKCB, PRKCQ, PRKRA, PROCR, PRODH, PROS1, PRPF19, PRRX1, PRSS16, PRSS27, PSAT1, PSMA4, PSMA5, PSMB10, PSMB2, PSMD1, PSMD2, PSME2, PSME4, PSORS1C2, PTGS2, PTHLH, PTMA, PTPN13, PTPN2, PTPN21, PTPN3, PTPRE, PTS, PTTG1, PUM1, PUM2, PURA, PYGL, QPCT, RAB11A, RAB2B, RAB31, RAB32, RAB3GAP1, RAB40B, RAB40C, RAB5B, RAB5IF, RABGGTA, RAC2, RAI14, RALB, RALGAPA1, RALGDS, RALGPS1, RANBP1, RAP1GAP, RAPGEF6, RAPGEFL1, RASAL3, RASD1, RASIP1, RASSF7, RAVER2, RBBP9, RBM12, RBM17, RBM18, RBSN, RCN1, RCOR3, RDH10, REEP1, REEP5, RETREG1, RETSAT, RFTN1, RGS1, RGS20, RHCG, RHOB, RHOBTB3, RHOG, RHOT1, RIMS3, RIPOR1, RIT1, RLIG1, RNASE1, RNASE7, RND3, RNF11, RNF13, RNF149, RNF38, RORC, RPL10A, RPL13, RPL13A, RPL15, RPL17, RPL22, RPL23, RPL26, RPL29, RPL34, RPL6, RPL7, RPL7A, RPLP1, RPLP2, RPN1, RPS11, RPS15, RPS21, RPS25, RPS3A, RPS4X, RPS5, RPS6KA4, RPS7, RPS9, RPTN, RRAGA, RRAGB, RRAS2, RRBP1, RRM2, RSAD2, RSBN1, RTCA, RTN3, RUNX1, RXRA, RYK, S100A10, S100A11, S100A12, S100A13, S100A16, S100A2, S100A3, S100A6, S100A7, S100A8, S100A9, S100P, S1PR1, SACK1A, SACK1D, SACM1L, SAMSN1, SAP18, SAR1B, SAT1, SCAP, SCCPDH, SCEL, SCG5, SCGB2A2, SCIN, SCNN1D, SDC4, SDCBP2, SEC14L2, SELE, SELENOW, SEMA3C, SEMA3F, SERBP1, SERF2, SERGEF, SERINC2, SERP1, SERPINA1, SERPINA12, SERPINA3, SERPINB1, SERPINB3, SERPINB4, SERPINB6, SERPINE1, SERPINE2, SERPING1, SERPINH1, SERTAD1, SESN1, SESN3, SETD3, SETDB2, SF3A2, SF3B3, SFN, SFRP1, SGK1, SGK3, SGSM1, SH2B3, SH2D2A, SH2D5, SH3BGRL3, SH3GLB2, SH3KBP1, SH3TC1, SH3YL1, SHC1, SHMT1, SHTN1, SIAH1, SIDT2, SIK1, SIPA1L2, SKP1, SLC11A2, SLC15A3, SLC16A10, SLC16A14, SLC16A3, SLC16A9, SLC1A5, SLC20A1, SLC25A28, SLC25A4, SLC25A6, SLC27A1, SLC27A3, SLC2A1, SLC2A9, SLC35A1, SLC36A1, SLC39A2, SLC39A6, SLC3A2, SLC43A2, SLC46A2, SLC47A2, SLC61A1, SLC6A9, SLC75A1, SLC7A1, SLC7A5, SLC7A7, SLC7A8, SLC9A1, SLCO2B1, SLCO3A1, SLFN11, SLPI, SMAD3, SMAD5, SMARCA2, SMARCAD1, SMARCC2, SMARCD2, SMG1, SMIM19, SMIM29, SMO, SMOX, SMPDL3A, SMTN, SNAI2, SNCA, SNRPD2, SNTB1, SNX10, SNX16, SNX21, SNX5, SOCS1, SOD2, SORBS1, SORCS2, SOX18, SOX21, SOX9, SP110, SP3, SP8, SPAG16, SPATA18, SPCS2, SPG11, SPHK2, SPINK6, SPINK7, SPOCK2, SPP1, SPPL2A, SPRR1A, SPRR1B, SPRR2A, SPRR2B, SPRR2E, SPRR2F, SPRR2G, SPRR3, SPRY1, SPSB3, SPTAN1, SPTBN2, SPTSSB, SQOR, SQSTM1, SRGAP2, SRGN, SRM, SRSF5, SRSF6, SRSF7, SRXN1, SS18L1, SSBP2, SSPN, SST, ST3GAL1, ST6GALNAC1, ST6GALNAC2, STAB1, STARD5, STAT1, STAT3, STC1, STEAP1, STEAP4, STING1, STK39, STN1, STT3B, STX19, STX3, STXBP6, SUGCT, SULF1, SULF2, SUN1, SUN2, SURF4, SYF2, SYNCRIP, SYNGR1, SYPL1, SYT17, SYT8, SYTL1, TACC2, TAF13, TAGLN, TAGLN2, TANC1, TAPBP, TARS1, TBC1D4, TBX2, TCEA3, TCEAL3, TCEAL4, TCEAL8, TCFL5, TCHP, TCIM, TCIRG1, TCN1, TDO2, TECR, TEF, TENT5A, TENT5B, TESK2, TFAP2C, TFG, TGFA, TGFB3, TGFBR3, TGM1, THAP11, THBS1, THY1, THYN1, TIGAR, TIMP1, TIPARP, TIPE3, TIPRL, TK1, TKT, TLCD1, TLCD3A, TM2D3, TM4SF1, TM7SF3, TMBIM4, TMED3, TMED5, TMEM101, TMEM116, TMEM134, TMEM14A, TMEM154, TMEM165, TMEM167B, TMEM187, TMEM205, TMEM219, TMEM254, TMEM258, TMEM42, TMEM43, TMEM51, TMEM54, TMEM70, TMEM94, TMPRSS11D, TMPRSS4, TMSB10, TNC, TNFAIP1, TNFAIP6, TNFRSF10B, TNFRSF12A, TNFRSF19, TNFRSF1B, TNFRSF21, TNFRSF25, TNFSF10, TNFSF13B, TNNC1, TNNC2, TNNT1, TNPO1, TOMM40, TOMM5, TOMM7, TOP2B, TOP6BL, TP53I3, TP53INP2, TPBG, TPD52L1, TPI1, TPM1, TPM2, TPM3, TPPP3, TPRG1L, TPSAB1, TPX2, TRAK1, TRAPPC12, TRAPPC6A, TREX2, TRIB1, TRIB2, TRIM24, TRIM29, TRIM33, TRIP12, TRIP13, TRPM4, TRPV6, TRRAP, TSC22D3, TSHZ3, TSLIG3C, TSPAN10, TSPAN17, TSR2, TSSC4, TTC19, TTC3, TTC32, TTC38, TTC5, TTYH3, TUBA1C, TUBB, TUBB2A, TUBB3, TUBB6, TUFT1, TULP4, TUSC3, TUT4, TWF1, TXN, TXNDC12, TXNDC17, TXNIP, TYMP, TYMS, TYR, TYRO3, TYROBP, TYRP1, TYSND1, UAP1, UBA1, UBA6, UBAC1, UBD, UBE2C, UBE2F, UBE2G1, UBE2L6, UBE2Q2, UBE2S, UBE3A, UBE4B, UBN2, UBR4, UBTD1, UBXN1, UBXN4, UBXN6, UCHL3, UCK2, UFC1, UFSP2, UGT3A2, UNG, UPP1, USB1, USP47, USP7, UST, UXT, VAMP5, VAT1, VAV3, VCAN, VEGFC, VEZF1, VPS37B, VPS37C, VSIG8, VSNL1, VTA1, VWA5A, VWF, WARS1, WAS, WASHC1, WBP1, WDR1, WDR54, WDR83OS, WEE1, WFDC5, WFS1, WHR1, WIPI1, WNT3, WNT3A, WNT4, WNT5A, WWP1, XAB2, XAF1, XDH, XG, XPC, XPR1, XRCC5, XYLT2, YAP1, YARS1, YARS2, YBEY, YPEL2, YPEL3, YTHDC1, YWHAH, YWHAQ, YWHAZ, ZBED2, ZBTB21, ZBTB33, ZC2HC1A, ZC3H12A, ZC3H14, ZCWPW1, ZDHHC11, ZDHHC3, ZFAND6, ZFP36, ZFP36L1, ZFYVE21, ZG16B, ZHX1, ZMYND11, ZNF165, ZNF256, ZNF273, ZNF277, ZNF32, ZNF34, ZNF426, ZNF428, ZNF524, ZNF559, ZNF573, ZNF586, ZNF593, ZNF658, ZNF706, ZNF721, ZNF750, ZRANB2, ZSCAN31, ZSWIM8, ZYG11B, ZYX
Column: 1471-2407-13-58-S1.xls-SCC_vs_NS-Unnamed_2
Caption: vs. NS, SCC vs. AK and AK vs. NS. For each comparison a FDR <**1**  Additional file 1Results of the Toptable from the limma analysis. Differentially expressed probes between SCC and NS, between AK and NS, between SCC and AK, and the progression list with FDR < 0.01 and log2FC > = 0.5, including the VST transformed RSN normalized data  Click here for file

Genes (924): A2M, AACS, AAMDC, ABCA8, ABHD6, ABTB3, ACAD9, ACAT1, ACAT2, ACKR1, ACOT7, ACP7, ACTA2, ACTB, ACTG2, ACTN1, ACVR1B, ADAM23, ADAP2, ADM, ADRB2, AEBP1, AEN, AGR3, AHNAK, AHNAK2, AIF1, AJUBA, AKIRIN2, AKR1B1, AKR1B10, ALDH1A1, ALDH3A2, ALDOA, ALKAL2, ALOX15B, ALOX5AP, ALOXE3, ALPL, ANAPC16, ANG, ANGPTL2, ANGPTL4, ANKRD12, ANKRD35, ANKRD37, ANKRD50, ANO1, ANXA5, ANXA8L1, AOX1, AP2S1, APCDD1, APLNR, APOE, AQP9, ARF4, ARHGDIB, ARHGEF12, ARHGEF2, ARHGEF5, ARL4A, ASAP2, ASAP3, ATP1A1, ATP1B1, ATP2A2, ATP2B4, ATP5PF, AXIN2, BAIAP2L2, BASP1, BBOX1, BBS2, BCL11A, BCL11B, BCL2L2, BCL6, BICDL1, BMP2, BMP4, BNIPL, BOC, BOLA2, BTC, BTG1, C12orf57, C1QA, C1QB, C1QC, C1QTNF5, C1S, C1orf162, C1orf21, C1orf54, C3orf52, C5orf46, CA12, CABLES1, CADM1, CALD1, CALHM6, CALML3, CALU, CAMSAP3, CAPNS1, CAPNS2, CARHSP1, CASZ1, CBR3, CBR4, CBX2, CCDC3, CCL13, CCL19, CCL20, CCL21, CCL27, CCN5, CCND1, CCND2, CCND3, CD14, CD163, CD2, CD207, CD24, CD247, CD248, CD36, CD48, CD55, CD68, CD93, CDCA7L, CDH5, CDHR1, CDK6, CEBPD, CELSR2, CEMIP, CERS6, CERT1, CES4A, CFAP144, CFAP251, CFB, CFH, CGN, CHCHD10, CHD8, CHD9, CHI3L2, CHN1, CIAO2A, CIART, CIB1, CIDEA, CIRBP, CKB, CKLF, CKMT1A, CKMT1B, CKS2, CLDN1, CLDN23, CLDN8, CMKLR2, CMTM3, CMTM7, CNFN, CNN2, CNN3, CNRIP1, COBL, COCH, COL12A1, COL15A1, COL1A1, COL1A2, COL3A1, COL4A1, COL4A5, COL5A2, COL6A3, COL7A1, COMP, COQ8A, CORIN, CORO2A, COX5A, CP, CPA3, CPE, CRAT, CREB3L2, CRIP1, CRIP2, CRISPLD2, CRY2, CSRP1, CST3, CSTB, CTDSPL, CTHRC1, CTNNBIP1, CTPS1, CTSB, CTSC, CTSG, CTSK, CTSL, CTSZ, CX3CL1, CXCL12, CXCR4, CYB5R1, CYBA, CYCS, CYFIP2, CYP1B1, CYP39A1, CYP3A5, CYP4F12, CYSRT1, DAAM1, DAB2, DBN1, DBP, DCAF8, DCN, DCUN1D3, DCUN1D5, DDR1, DDX39A, DEF8, DEFB103B, DEGS1, DES, DGKA, DHRS9, DIO2, DIPK2A, DLG2, DLX1, DLX3, DMTN, DNAJA4, DNAJB2, DNASE1L3, DOCK11, DOCK2, DOK4, DPT, DPYSL2, DSC2, DSG3, DSP, DST, DUSP4, DYNC1LI2, E2F3, EBF1, EEF1G, EFEMP1, EFNA1, EFNB2, EFS, EGFR, EIF2A, EIF2AK2, EIF3L, EIF4A2, EIF4B, ELL3, ELOVL5, EMILIN2, EML2, ENG, ENO1, EPHB1, EPHB6, EPHX2, EPN2, EPS8L1, EPSTI1, ERBB3, ERMP1, EVPL, EXPH5, EZR, FABP4, FABP7, FAM107B, FAM117B, FAM234B, FAM43A, FBL, FBLN1, FBLN2, FBXO27, FBXW7, FCER1G, FCGBP, FCN1, FEM1A, FERMT2, FGD3, FGFR3, FGGY, FGL2, FJX1, FKBP11, FKBP1A, FLNC, FMOD, FOLR2, FOXJ2, FOXQ1, FPR3, FRMD4A, FRMD8, FSCN1, FSTL1, FTL, FUT3, FXYD5, FYB1, GAL3ST4, GALNT1, GAMT, GAPDH, GAS6, GASK1B, GATA3, GATM, GBP6, GDPD2, GDPD3, GEMIN4, GGCT, GGH, GIMAP4, GIMAP6, GIMAP7, GJB2, GJB4, GJB6, GLDN, GLIPR2, GLUD1, GMFG, GNAI1, GOT1, GPD1L, GPR15LG, GPR183, GPR68, GPT, GPX3, GPX4, GREM1, GSDMD, GSDME, GSE1, GSTO1, GSTO2, GUCY1A1, GYPC, GZMA, GZMK, H1-2, H2AC20, H2AJ, H2AZ1, H3-3B, HAL, HBB, HCLS1, HCST, HDC, HELZ2, HENMT1, HERC6, HES6, HIGD1A, HK2, HLA-DMA, HLA-DPA1, HLA-DQB2, HLA-DRA, HLF, HNRNPDL, HNRNPH3, HOXA5, HOXA9, HOXB2, HOXD11, HS3ST3A1, HS3ST6, HSD11B1, HSD17B8, HSPA1A, HSPA1B, HSPA2, HTRA1, ID2, ID4, IER3, IFI27, IFI30, IFI44, IFI44L, IFIT1, IFIT3, IFITM1, IFITM2, IFITM3, IGBP1, IGFBP4, IGFBP6, IGFBP7, IGFL1, IL20RA, IL20RB, IL34, IL36G, IL37, IL4R, INAVA, INPP5A, IRAK1, IRF7, IRF8, IRF9, IRS2, ISG15, ISG20, ITGA5, ITGAV, ITPR2, ITPR3, ITPRIP, ITPRIPL2, JADE1, JAG2, JAML, KAT2A, KAT6A, KCNK7, KCTD15, KCTD17, KDELR2, KDELR3, KDM5A, KDM5B, KIF21A, KIFC2, KLF11, KLF2, KLF4, KLF5, KLF6, KLHDC2, KLHL5, KLK8, KLK9, KPNA2, KRT16, KRT17, KRT34, KRT6B, KRT6C, KRT77, KRT79, KRT9, KY, KYNU, LAMA5, LAMB4, LAMP5, LAMTOR4, LANCL1, LAP3, LAPTM5, LCE3D, LCE3E, LCE5A, LCN2, LCP2, LDAF1, LDB2, LDHB, LFNG, LGALS1, LGALS3, LGMN, LHX2, LIMK1, LIN7B, LIPA, LONRF1, LOX, LRIG3, LRP4, LRRC20, LRRFIP2, LTA4H, LUC7L3, LUM, LY6E, LY96, LYN, LYPD6B, LYVE1, LYZ, MACF1, MAL2, MAOA, MAP3K1, MAP3K6, MBP, MCUB, MDK, ME1, MEDAG, MFAP4, MFAP5, MFSD2A, MGP, MGST1, MID1, MIDEAS, MINDY3, MIPEP, MKLN1, MKRN1, MLLT11, MMP9, MNDA, MOB3C, MPZL1, MPZL2, MRPS6, MS4A6A, MSMO1, MSRB3, MST1, MT1X, MTMR11, MTURN, MX1, MYCBP2, MYH11, MYH14, MYLK, MYO5A, MYOM2, N4BP2L1, N4BP2L2, NAB1, NABP1, NAMPT, NCOA1, NCOA7, NDFIP2, NDUFB9, NEBL, NETO2, NFIB, NHSL3, NIBAN1, NINJ1, NINJ2, NIPAL1, NISCH, NNMT, NOP53, NOTCH1, NPAS1, NQO1, NSG1, NT5E, NUAK1, NUPR1, OAF, OAS1, OASL, OGT, OLFM1, OLFML1, OLFML2B, OLFML3, OPTN, ORAI1, OSBPL2, OSBPL8, OXR1, PAFAH1B1, PALLD, PAM, PAMR1, PARD6G, PARP9, PBX3, PCF11, PCLAF, PCOLCE, PCP4, PCSK5, PDCD6IP, PDGFC, PDGFD, PDGFRB, PDGFRL, PDZD2, PECAM1, PER2, PFKFB4, PFKP, PGAP1, PGD, PGRMC2, PHYHD1, PI16, PI3, PIGV, PIK3C2G, PIK3IP1, PIM1, PIP4K2A, PKD1, PKP1, PLA2G2A, PLA2G4F, PLAAT3, PLAAT4, PLEK, PLEKHA1, PLEKHA5, PLEKHN1, PLLP, PLSCR4, PLTP, PLVAP, PNLIPRP3, PNPLA7, PODN, POLR1D, POU2F3, PPIB, PPIC, PPP1R13B, PPP1R13L, PPP1R14C, PPP1R16A, PPP2R2C, PRG4, PRKCB, PRODH, PRRX1, PRSS27, PSMA5, PSMB10, PSME2, PTPN13, PUM1, PUM2, PYCARD, RAB31, RAB3IL1, RAB5B, RAB5IF, RAC2, RAI14, RALB, RALGDS, RAPGEFL1, RASD1, RASL12, RASSF2, RBPMS2, RCOR3, REEP5, RETREG1, RFTN1, RGS20, RGS5, RHOT1, RLIG1, RNASE1, RNF141, RNF144B, RORC, RPL10A, RPL13, RPL13A, RPL15, RPL17, RPL22, RPL23, RPL29, RPL6, RPL7, RPLP1, RPS11, RPS15, RPS21, RPS25, RPS29, RPS3A, RPS4X, RPS9, RSL1D1, RTN3, RUNX1, RXRA, RYK, S100A11, S100A13, S100A3, S100A6, S100A7, S100A8, S100A9, SAP18, SAR1B, SCCPDH, SCEL, SDC1, SDC4, SELENOM, SEMA3F, SERBP1, SERPINA12, SERPINA3, SERPINB1, SERPINB3, SERPINB4, SERPINE2, SERPINF1, SERPING1, SF3A2, SFRP1, SFRP2, SGK1, SGK3, SH2B3, SH3BGRL3, SH3YL1, SHTN1, SIDT2, SIK1, SIPA1L2, SKAP2, SKIC3, SLC15A3, SLC1A5, SLC20A1, SLC27A3, SLC30A1, SLC38A2, SLC39A8, SLC46A2, SLC7A5, SLC7A7, SLCO3A1, SLFN11, SLIT3, SMAD5, SMG1, SMIM29, SMOX, SMPDL3A, SNCA, SNX10, SOD2, SOX18, SOX21, SOX7, SP8, SPAG16, SPG11, SPOCK2, SPRR1A, SPRR1B, SPRR2A, SPRR2B, SPRR2E, SPRR2F, SPRR2G, SPRR4, SPSB3, SPTAN1, SRGAP2, SRGN, SRPX, SRRM2, SRSF5, SRSF7, SRXN1, ST3GAL1, ST6GALNAC2, STAB1, STARD5, STAT1, STC2, STEAP1, STK39, STMN2, STN1, SUGCT, SUN1, SUSD4, SYNCRIP, SYNGR1, SYNM, SYT8, TACC2, TAGLN, TCEA3, TCEAL4, TCN1, TEF, TENT5A, TENT5B, TFAP2A, TFAP2C, TFF3, THY1, TIMP1, TIPARP, TIPE3, TKT, TLCD3A, TM4SF1, TMEM101, TMEM154, TMEM158, TMEM165, TMEM254, TMEM43, TMEM94, TMSB10, TNC, TNFRSF12A, TNFRSF19, TNFRSF1B, TNFRSF21, TNFRSF25, TNFSF10, TNFSF13B, TNNT1, TOMM40, TOMM5, TOP6BL, TPBG, TPI1, TPM1, TPM2, TPPP3, TPSAB1, TRAK1, TRAPPC12, TRAPPC6A, TREX2, TRIB1, TRIM29, TRPV6, TTC32, TTC38, TUBA1C, TUBA4A, TUFT1, TUSC3, TXNDC17, TYMP, TYROBP, UAP1, UBAC1, UBASH3B, UBD, UBE2F, UBE2S, UGT3A2, UPP1, USP47, VAMP5, VASN, VAV3, VCAN, VSNL1, VTA1, VWA5A, VWF, WAS, WASHC1, WDR54, WEE1, WFS1, WIPI1, WNT3, WNT5A, WWP1, XAF1, XPC, YWHAQ, ZBTB33, ZC2HC1A, ZDHHC11, ZDHHC3, ZFP36L1, ZFYVE21, ZHX1, ZNF256, ZNF274, ZNF277, ZNF428, ZNF586, ZNF706, ZNF721, ZNF750, ZRANB2, ZYX
Column: 1471-2407-13-58-S1.xls-AK_vs_NS-Unnamed_2

Genes (534): AADAC, AADACL2, ABCA8, ABHD12B, ABI3BP, ACACB, ACAD9, ACKR1, ACOT11, ACOT9, ACP6, ACSBG1, ACSS2, ACTB, ACTG1, ACTN1, ADAM19, ADD3, ADGRV1, ADH1A, ADTRP, AFAP1L2, AGTR1, AHNAK, AIM2, AK3, AKR1B10, ALDH2, ALDH3A2, ALDOA, AMD1, ANG, ANGPTL4, ANGPTL5, ANKRD35, ANTXR1, ANXA1, ANXA2, ANXA3, AOX1, APOD, APOE, AQP9, ARF4, ARSF, ASS1, ATP2A2, ATP6V0E2, AXIN2, BAIAP2L2, BASP1, BCL6, BICDL1, BLMH, BLOC1S1, BMP7, BNC1, BNIP3, BOC, BTBD16, C12orf57, C1QTNF6, C1orf74, C5orf46, CA2, CALB2, CAMK2N1, CARHSP1, CASP4, CAV1, CAV2, CBX6, CBX7, CCDC3, CCL13, CCL15, CCL19, CCL21, CCL27, CCL8, CCN5, CCNA2, CCND1, CCND2, CD24, CD59, CD93, CDA, CDC20, CDC25B, CDH3, CDHR1, CDK5R1, CDK6, CEBPA, CFD, CFH, CGNL1, CHCHD10, CHN1, CHPT1, CILP, CITED4, CKAP4, CLCA2, CLDN1, CLDN17, CLDN7, CLEC3B, CMTM3, CNDP2, COBL, COCH, COL11A1, COL1A1, COL4A1, COL4A2, COL5A1, COL5A2, COMP, COQ8A, CORIN, COX5B, CP, CPED1, CPXM1, CRY2, CSNK2A2, CSRP2, CST6, CSTA, CSTB, CTDSPL, CTLA4, CTNNBIP1, CTSF, CTSL, CXCL10, CXCL11, CXCL12, CXCL13, CYB5A, CYBRD1, CYP27B1, CYP2J2, CYP3A5, DAPL1, DBI, DCN, DCT, DEFB103B, DEGS1, DGCR6L, DHCR24, DHRS7, DLG2, DMKN, DNAJC8, DNASE1L3, DPT, DPYSL2, DSC2, DSG3, ECM1, EDNRA, EFEMP1, EFHC2, ELL2, ELMOD1, ENO1, EPHA2, EPHB6, EPSTI1, ERRFI1, ETFRF1, ETS1, F13A1, FABP7, FAM167A, FAM8A1, FAP, FAT1, FAXDC2, FBLN1, FBLN2, FBN2, FBXW7, FCER1A, FCGBP, FCGR2A, FCGRT, FERMT1, FGFR3, FHL1, FHL2, FKBP1A, FLRT3, FMNL2, FNDC1, FRZB, FSCN1, GAMT, GAPDH, GAS6, GAS7, GATA3, GATM, GBP1, GBP4, GBP6, GFOD1, GGT6, GHR, GJB2, GJB4, GJB6, GLDN, GNA15, GPR15LG, GPR68, GRPEL2, GSDME, GSN, GUCY1A1, H3-3B, HACL1, HADH, HAS3, HBA1, HBB, HELZ2, HIF1A, HIGD1A, HINT2, HK2, HLF, HOPX, HS3ST3A1, HSD11B1, HSD17B11, HSPA1A, HSPA8, HSPB1, HSPB2, HSPH1, ID2, IFI30, IFITM3, IGF2BP2, IL11RA, IL13RA1, IL17D, IL1A, IL1B, IL20RA, IL20RB, IL24, IL4R, IRX3, ISL1, ISM1, ITGA3, ITGA5, ITGB1, KCNK7, KCTD12, KIF5B, KLHDC2, KLK10, KLK12, KRT14, KRT15, KRT16, KRT17, KRT18, KRT2, KRT24, KRT31, KRT5, KRT6C, KRT75, KY, LAMA3, LAMB1, LAMB2, LAMB3, LAMB4, LAMC2, LAMC3, LAMP5, LAMTOR4, LCE3A, LCE3D, LCE3E, LDLR, LFNG, LGALS3, LIMA1, LIPG, LONRF1, LPAR1, LRRC8D, LRRN4CL, LYN, LYNX1, LYPD6B, LYVE1, MALL, MAMDC2, MAPK6, MARCKSL1, MATN2, MCEE, MFAP4, MGP, MGST2, MGST3, MIPEP, MLANA, MMP1, MMP10, MMP12, MMP3, MMP9, MPC1, MPC2, MPZL2, MSMB, MSN, MT2A, MTHFD1L, MYH9, MYLIP, NABP1, NCAPG, NDRG1, NELL2, NFIB, NFIX, NINJ1, NOCT, NOP53, NRG1, NRIP1, NUPR1, NXN, OCIAD2, ODC1, OXR1, PALM, PAMR1, PCDH7, PCOLCE2, PCP4, PDGFD, PDGFRL, PDLIM7, PDP1, PDPN, PDZD2, PFN1, PFN2, PGAM1, PGM5, PGRMC2, PHGDH, PHLDA1, PHYH, PI15, PI16, PI3, PIK3R1, PKM, PLA2G2A, PLAC9, PLAU, PLAUR, PLIN2, PLOD1, PLPP3, PLSCR4, PMEL, PMEPA1, PNPLA7, PODN, POLR3GL, PON3, PPP2R2C, PPP4R1, PRADC1, PRAG1, PRDX2, PRG4, PROS1, PRRX2, PRSS27, PSAT1, PTGS2, PTH1R, PTHLH, PYGL, QPCT, RAB31, RAPGEFL1, RECK, REEP5, RERGL, RETREG1, RGS20, RND3, RNF11, RPL29, RPS7, RRAS2, RTN3, RXRA, S100A11, S100A12, S100A16, S100A2, S100P, SACK1A, SAT1, SCARA5, SCCPDH, SCNN1D, SEMA4B, SERINC2, SERPINA12, SERPINB1, SERPINB2, SERPINB4, SERPINE1, SERPINE2, SERPINH1, SFN, SFRP2, SH2D2A, SH2D5, SH3BGRL3, SHC1, SLC16A10, SLC16A3, SLC16A9, SLC20A1, SLC2A1, SLC2A9, SLC46A2, SLC47A2, SLC7A5, SLIT3, SLPI, SMARCA2, SMARCD3, SMIM19, SMIM29, SMOC2, SMPDL3A, SNAI2, SNTB1, SNX10, SOD2, SORBS1, SOX21, SPINK6, SPRR1B, SPRR2A, SPRR3, SPRR4, SRPX, SSBP2, SSPN, STAT1, SUGCT, SULF1, SULF2, TAPBP, TAX1BP3, TCEA3, TCEAL4, TCN1, TDO2, TEF, TGFBR3, TGM1, THEM6, THRSP, TLCD3A, TMEM116, TMEM243, TMEM254, TMEM43, TMEM54, TMEM97, TMPRSS11D, TMSB10, TNC, TNFAIP1, TNFAIP6, TNFRSF10B, TNFRSF12A, TNFRSF19, TNFRSF21, TP53I3, TPPP3, TRAPPC6A, TSC22D3, TSPAN8, TUBB2A, TUBB3, TUBB6, TXNIP, TYMP, TYR, TYRP1, UAP1, UBA6, UBE2Q2, UBQLN2, UBR4, UPP1, VASN, VEGFC, VPS37B, VSNL1, WARS1, WNT4, WNT5A, XPR1, ZBED2, ZBTB16, ZC2HC1A, ZG16B, ZNF426
Column: 1471-2407-13-58-S1.xls-SCC_vs_AK-Unnamed_2

Genes (166): ACAD9, ACTN1, AHNAK, AKR1B10, ALDH3A2, ALDOA, ANG, ANGPTL4, ANKRD35, APOE, AQP9, ARF4, ATP2A2, AXIN2, BAIAP2L2, BASP1, BCL6, BICDL1, BOC, C12orf57, C5orf46, CARHSP1, CCDC3, CCL19, CCL21, CCL27, CCND1, CCND2, CD24, CD93, CDHR1, CHN1, CLDN1, COBL, COL1A1, COL4A1, COL5A2, COQ8A, CRY2, CSTB, CTDSPL, CTNNBIP1, CTSL, CYP3A5, DEFB103B, DEGS1, DLG2, DSC2, DSG3, EFEMP1, ENO1, EPHB6, EPSTI1, FABP7, FBLN1, FBXW7, FCGBP, FGFR3, FSCN1, GAMT, GAPDH, GAS6, GATA3, GATM, GBP6, GJB2, GJB4, GJB6, GLDN, GPR15LG, GPR68, GSDME, GUCY1A1, H3-3B, HELZ2, HIGD1A, HK2, HLF, HS3ST3A1, HSD11B1, HSPA1A, ID2, IFI30, IFITM3, IL20RA, IL20RB, IL4R, ITGA5, KCNK7, KLHDC2, KRT16, KRT17, KRT6C, KY, LAMB4, LAMP5, LAMTOR4, LCE3D, LCE3E, LFNG, LGALS3, LONRF1, LYN, LYPD6B, MIPEP, MMP9, MPZL2, NABP1, NFIB, NINJ1, NOP53, NUPR1, OXR1, PAMR1, PDZD2, PGRMC2, PI3, PNPLA7, PRSS27, RAB31, RAPGEFL1, REEP5, RETREG1, RGS20, RPL29, RTN3, RXRA, S100A11, SCCPDH, SERPINA12, SERPINB1, SERPINB4, SERPINE2, SH3BGRL3, SLC20A1, SLC46A2, SLC7A5, SMIM29, SMPDL3A, SNX10, SOD2, SOX21, SPRR1B, SPRR2A, STAT1, SUGCT, TCEA3, TCEAL4, TCN1, TEF, TLCD3A, TMEM254, TMEM43, TMSB10, TNC, TNFRSF12A, TNFRSF19, TNFRSF21, TPPP3, TRAPPC6A, TYMP, UAP1, UPP1, VSNL1, WNT5A, ZC2HC1A
Column: 1471-2407-13-58-S1.xls-progression_genes-Unnamed_2

Paper: PMC3570297
